Paper: PMC7517826 (part 10 of 13)
Gene lists read by software from the paper's tables and supplementary files (Rummagene). Names were converted to human gene symbols, whatever the organism studied; row order is not kept.

Column: 13045_2020_941_MOESM14_ESM.xlsx-P40-gene
Caption: BMMCs. We used Microwell-seq on three healthy donors and established the analysis pipeline (Fig. S**1**)  Additional file 14: Table S1. Marker genes of individual t-SNE map
Genes (436): EIF5A, HERPUD1, SEC62, CST7, RPS23, HSP90B1, SSR3, CFD, LTF, GYPA, SKP1, ZFP36L2, MIF, P4HB, MRPL52, RPL35A, RPS27, SEC61B, ALOX5AP, SSR2, SEC11C, HBA2, TMEM258, RBX1, NAA38, APMAP, MRPL57, S100A4, VIM, NDUFB1, HBD, SRI, TPT1, NHP2, HMGN2, RPS7, ATP5ME, RPL14, OAZ1, TOP2A, CKS1B, TMEM14C, SPCS2, PIM2, JCHAIN, IFITM3, LAPTM5, TUBA1B, NUCB2, RPS21, NDUFB3, UROD, GYPB, RPS16, ATP5MC2, NDUFS5, GLRX, CA1, NDUFA12, COX17, ACTB, ITM2B, RPS2, PEBP1, C5AR1, COX7B, DEFA4, DAD1, HBB, CD74, ATP5PO, RPL24, PTTG1, SPCS3, RPL32, RPL6, RPL18A, IGLL5, TKT, RPS13, MS4A3, ARL6IP1, HSPE1, HMGN3, TXNL1, NDUFA6, CMTM2, PSME1, CD63, NDUFA1, NDUFB9, CTSG, S100A8, RPS25, MT-CO1, HSPA8, RPL26, TRMT112, RPL15, DDX5, SRP14, IFITM2, MT-ND2, PFN1, HLA-DPB1, MYB, RPS11, ARHGDIB, RPS6, MT-ND5, RGCC, CEACAM8, CBX3, NUTF2, CALM1, GYPC, RPS3, PRDX1, CACYBP, ATP5MK, SRGN, RPL28, HMGA1, RPL36, RPL13A, HNRNPU, S100A6, YWHAB, PYGL, HLA-DRB1, LRRC75A, PRR13, PPIA, ISG20, EIF1AY, RGS2, COX5B, CSTA, HNRNPD, RPL11, DERL3, PDIA6, MT-ATP6, EVI2B, TMBIM6, EGR1, RPL8, SDCBP, MCL1, UQCRQ, RPL35, CA2, LDHB, ATP5MJ, RPL5, RPS12, COXFA4, HLA-DPA1, MDH1, ZNF706, HBA1, ATP5MC3, CYBB, OST4, UBE2C, ATP5PF, RPL29, PTGES3, HMBS, RPA3, RPL7, MT-ND4, SF3B6, S100A11, SNCA, SOD1, HINT1, RPL36A, COX8A, EIF5, RNASET2, UBA52, KRTCAP2, CTSA, TIMP1, GRN, PCLAF, PRDX4, RETN, CANX, HBG2, SH3BGRL3, EMB, GUSB, SNRPD1, SOD2, GMFG, HNRNPF, TMSB4X, BNIP3L, SLC25A37, H2AZ1, RPS5, OSTC, CCNI, RPS3A, BTF3, ATP5IF1, PLPP5, PSMA7, PSMB1, MMP8, SSR4, ANAPC16, CEACAM6, CITED2, GCA, LCN2, BLVRB, FTH1, FKBP11, TMBIM4, MT-ND4L, ELANE, PTMA, RPS19, LMO2, S100A12, RPS15A, CENPW, PRDX2, CLC, RBIS, ANP32B, ITM2C, ATP5MG, MZB1, RPL41, RPL10A, RNASE3, ATP5F1C, ALAS2, HSP90AB1, ADD3, ARL6IP5, MSN, TENT5C, DUT, SLC4A1, LYZ, IGLL1, PSME2, DAZAP2, TBCB, SPINK2, ARF4, HSPB1, RPS4X, LSM3, ACTN1, ANAPC11, HLA-B, MS4A6A, TYROBP, NDUFB2, VNN2, XBP1, FKBP2, HLA-C, CKLF, SLC25A6, RAN, HLA-E, HBM, CALR, NPM1, RPS8, EIF2S2, ACTG1, TMA7, PADI4, NAP1L1, TMEM14B, HSPD1, FCN1, HCST, B2M, HLA-DRA, TXNDC15, PPIB, UBC, UQCRB, TMED10, RPS14, RPS17, ATP5PD, LGALS1, NPC2, CTSS, RPL39, SNRPF, TMSB10, RNASEH2C, MPC2, SLC25A5, BOLA3, ANXA1, MT-ND1, TAGLN2, BPI, TUBB, RPS27L, CALM2, FCER1G, SNRPD2, CTSD, EEF1A1, RPL34, FCGR3B, DNAJA1, CLEC12A, NOP10, HSPA5, COX6C, RPSA, RPL31, HLA-DMA, TRAM1, UQCR10, ELOB, SERPINB1, ALG5, SRSF3, HP, CFL1, SOX4, FTL, CLPTM1L, H3-3B, RPL21, HMGB2, HMGB1, LMAN2, SEC61G, PGLYRP1, SELL, ST13, ATP5MC1, PRSS57, TPI1, GSTP1, RPL19, SLIRP, MT-CO2, RPS27A, HM13, CD24, FOS, SUMO2, CAT, PSMB3, RPS18, RPS15, RPL13, DEFA3, ANXA3, HBG1, PSAP, SNRPG, MT-ATP8, RPL7A, NDUFC1, MGST1, SNRPE, HAX1, MNDA, VAMP8, SRP9, LCP1, RNASE2, KDELR2, PABPC1, APLP2, AHSP, TSPO, AZU1, NAMPT, CKS2, MRPL33, NDUFB8, PARK7, MYDGF, UBB, RPL22, KRT10, STOM, FABP5, CYC1, EEF2, CD99, SPCS1, MMP9, UQCRH, UBL5, ATP5F1E, CAP1, PLAC8, STMN1, PDIA4, CCT8, RPL36AL, UQCR11, RPS29, RPL37A, BEX3, RPL23A, ATP5MF, PRDX3, RPL10, NDUFB6, AIF1, COX7A2, HLA-A, DUSP1, MT-CYB, DDX17, MRPL24, SUB1, S100A9, ATP8B4, MYL12A, PSMB6, RAB27A, TFRC, POMP, TNFSF13B

Column: 13045_2020_941_MOESM14_ESM.xlsx-N01-Unnamed_0; 13045_2020_941_MOESM14_ESM.xlsx-N01-gene
Caption: BMMCs. We used Microwell-seq on three healthy donors and established the analysis pipeline (Fig. S**1**)  Additional file 14: Table S1. Marker genes of individual t-SNE map
Genes (753): HSPB1, CCT2, HMBS, TMSB10, PLBD1, NOP10, RPL19, GTF3A, PRSS57, CCT8, NDUFB11, SNRPF, H2AZ1, ALAS2, BPI, GRN, S100A8, HNRNPK, RPL38, VDAC2, POLR2I, RPS29, TMBIM6, VCAM1, PNPLA6, RPS11, CCL3L3, FTH1, ATP5MC3, BLOC1S1, TCL1A, TOMM7, PPIA, PTTG1, HINT1, VPS29, APMAP, RETN, DERL3, SRP14, HSPD1, RBM3, PSMA2, PPP1CA, POMP, DDX39A, NAA38, RPS23, PRDX1, RNASE2, NCKAP1L, SIVA1, LGALS1, TMEM14C, NDUFB9, RRM2, CTSC, RPL10, TMSB4X, CD3D, TIMM8B, CAMP, AIF1, HBA1, DUSP1, TSPAN3, CDA, C1QB, SNRPC, CDK4, MYL12B, RPL37, PHB2, KLF1, TNFSF13B, ESD, RPL34, UCP2, JUN, EMC4, CCL4, PAFAH1B3, GSTP1, SNRPE, LDHA, FCGRT, NCF4, TPGS2, COX5A, CHMP2A, ATP5PO, SEC61B, RACK1, TYMS, SMIM1, S100A6, HMGN1, AP1S2, ATP5MG, COXFA4, PYCARD, RPL36AL, TCN1, MT-CO3, SKP1, GPX1, CORO1A, MT2A, TFRC, NDUFA12, ANXA2, CD79B, P4HB, MRPL27, MYL4, TMEM59, PRR13, SLIRP, RPL41, MT-ND4, CD38, CALM2, FECH, TSPO, NDUFC2, COX7C, PSAP, FAM178B, YWHAB, SYNGR1, HLA-DRA, HLA-DQB1, S100A10, MT-ND5, IL32, RAC2, NME1, SNRPG, PPA1, GRB2, HMGB2, CEBPD, RPL35, BNIP2, SNRPD1, RPS17, DEFA4, CXCL16, CLEC11A, PSMB7, MPO, SOD1, MT-CO2, SNRPD3, ARHGDIB, RPL3, LAPTM5, RPL15, YWHAZ, SDF2L1, LAIR2, RPL35A, SH3BGRL3, SEC11A, ELANE, CLC, FGR, PSME2, GHITM, SON, ATP5IF1, CST3, NARF, GYPA, MCEMP1, HLA-DPB1, RPL11, SH3BGRL, RPS13, C1QC, GZMA, IL2RG, HSPA8, CNRIP1, CFL1, CXCL12, RPS12, HBD, EVL, PCMT1, GUK1, IGLL1, CSF1R, NDUFC1, NSUN5, H3-3B, G6PD, DYNLL1, ADISSP, MS4A3, SPCS2, RPL31, HEMGN, RPLP1, RNASET2, CCNDBP1, VAMP8, KDELR2, PGLYRP1, CSF3R, PFN1, RPS26, VPREB1, RPS10, NHP2, MRPL51, TIMM13, CMTM6, UROD, NFKBIA, WDR83OS, RPL4, ASAH1, SNRPB, PRCP, CD24, HMGB1, PLA2G7, SLC25A37, RPL27A, RPL36A, HERPUD1, EPB42, TAF9, RBBP7, CYC1, GAPDH, MNDA, CD68, ATP5ME, ARPC1B, CAP1, FPR1, SLPI, TPP1, GYG1, CACYBP, EEF2, UQCRH, HSP90AA1, TUBB, RPL12, RPL13, NDUFAB1, MT-ND1, MCM7, IER3, TFF3, HLA-B, EIF3H, RPL29, PLPP5, PA2G4, GZMH, LST1, PGK1, RPS15A, BST2, C1QA, CHI3L1, PPDPF, CEACAM6, MGST1, NKG7, REX1BD, CST7, NDUFB2, TIMM10, MRPL52, GSTO1, LITAF, SLCO2B1, SLC25A3, HP, RPL5, GLRX, EIF3K, DAB2, ATP5MF, GCA, MICOS13, RPS9, HSPE1, TUBA1C, SLC4A1, RAD23A, MIS18A, EEF1B2, CSNK2B, VIM, CHCHD2, BLVRB, RNASEH2C, PRTN3, ADAP2, COX7A2, RPL21, SAP18, UQCRQ, UBA52, TMED9, RPS2, CTSA, HLA-DMB, CCL4L2, MRPL57, HMGN2, PRKCD, KLF2, NDUFAF3, SAT1, FKBP1A, FDPS, SLC25A39, CCT3, CTSD, RNASE3, CD82, NDUFB8, NDUFB7, RPLP0, CTSG, LGMN, GPSM3, TUBB4B, CTSB, COX5B, MT-ATP8, SEC61G, HLA-DQA2, FCER1G, HSPA5, FTL, RPS7, SELENOP, BTF3, HSPA1A, HLA-DRB1, VMP1, RPL22, PRDX4, SLC40A1, TIMD4, ATP5PF, ATP5MC1, SUPT4H1, SRSF6, ITM2C, PEBP1, RPL22L1, PCNA, HNRNPM, RBPJ, ARPC5, PSMB6, CALM3, RPS25, PFDN5, ANXA1, C1orf162, IDH2, MS4A4A, SEC62, HBB, HBM, TKT, VPREB3, XRCC6, RPS27A, RPS15, CCNB2, HLA-DMA, APOE, ATP5F1A, MT-CYB, SNRPB2, CD5L, PRDX2, PSMA7, ATP5MJ, RPL13A, RPL37A, RPS28, UBE2I, CRISP3, NDUFB4, ARPC3, MT-ND3, HIGD2A, PYGL, CD163, S100A11, B2M, CYCS, MYDGF, CCL3, BASP1, IFITM2, ALDH1A1, HLA-DPA1, FCN1, DAZAP2, ISG20, CCT5, SRSF7, SLC25A6, LTA4H, RPL18, LTF, TCP1, RPS14, PSME1, OST4, KLF6, CA1, DNTT, TUBA4A, LSM2, MRPS21, HCLS1, RAB27A, IFITM3, TXNIP, ABRACL, DDX5, SSR4, ARG1, NACA, DNAJC9, DBI, RPL9, TUBG1, EIF5B, RPL18A, RPL30, HNRNPA2B1, FOS, C12orf57, COX6B1, RPL24, RNASEH2B, PLD3, RPS18, SMC4, MGST3, RNASE1, ATP5F1B, UBL5, ANXA3, RPL7, CCT6A, MMP8, MYL12A, SRGN, JCHAIN, NUCLEOLIN, PSMA1, ERH, SYNGR2, ATP5MK, SERF2, RPL39, MT-ND4L, RPL6, RPLP2, PKM, RBIS, NDUFA6, GYPC, PTGES3, MIF, ITM2B, RPL23A, TXNDC17, SF3B1, GPNMB, TNFRSF17, SOX4, POLR2L, PSMD8, HNRNPA1, PSMB9, TYROBP, RPS20, CD177, PRELID1, REXO2, NDUFB6, ATP5F1C, CD63, LAPTM4A, RPL23, NOP58, AHSP, SSR3, GPX4, CALM1, FYB1, TSPAN4, MRPS15, MACROH2A1, FKBP2, TXN, RPL27, RAN, RNASE6, UROS, S100A12, RNH1, HEBP1, NUCB2, PLAC8, ATP5PB, RPSA, ATG3, NDUFS8, LSP1, EEF1A1, CALR, MS4A7, SERPING1, S100A4, COX6A1, RPS5, VDAC3, MPC2, ARPC2, CD14, SF3B6, TAGLN2, LCN2, ATP5MC2, GLUL, LGALS3, RPS21, SQSTM1, NPC2, RPS16, NPM1, CMTM8, SPCS1, ANP32B, NAP1L1, SSR2, FUS, SLC1A3, PDIA6, BLVRA, PRDX5, CPM, CSTA, RPS24, DEFA3, RHOG, HNRNPC, NEDD8, COPS9, VMO1, UBE2D3, ITGB2, HBA2, RGS19, S100A9, SNRPN, LSM3, HLA-A, GNAS, SERP1, PCLAF, CYSTM1, SELENBP1, NDUFS6, SRI, MS4A6A, RPS8, MZB1, COMMD6, SMPDL3A, CEACAM8, CCND3, ACTB, CTSS, CAT, FBXO7, HLA-E, ETFB, SVIP, RPS6, SELL, GNG5, RPL32, RPL26, UBC, ERGIC3, MT-ATP6, COX6C, RNF13, MSRB1, ALOX5AP, RHOA, RABAC1, ORM1, LYVE1, HSP90AB1, CD74, TRMT112, TUBA1B, METAP2, PSMB1, ELOB, FCGR3A, TMEM14B, BSG, MRPS34, RBX1, SPCS3, SSBP1, APOC1, BIN2, ERP29, CD59, LSM5, NDUFB1, FOSB, ACTG1, XBP1, AOAH, OLFM4, CCL5, LCP1, CD79A, RPA3, SEC11C, HSP90B1, CCNI, CLTA, NDUFA11, NDUFS5, AP2S1, RNF141, MMP9, SRSF3, EDF1, EIF4EBP1, VDAC1, LIPA, HCST, ZFP36, EIF3I, CD36, RPS27, PLTP, CD53, EIF1, CD52, SMIM24, CKS2, ENO1, RPL8, PSMB8, SNU13, HLA-DQA1, PSMA4, HMGA1, DUT, RPL10A, ATP6V1G1, CA2, ECH1, ATP6AP2, HEXA, RPL36, RPS3, RPL14, AP2M1, C19orf53, CFP, RPL7A, FXYD5, MYL6, SNRPD2, PDHA1, FIS1, FGL2, ZNHIT1, C2, TMEM219, EMP3, GMFG, PTMA, SLC25A5, HMOX1, CYBA, SUB1, SUSD3, SRSF2, CAPG, CD2, TSC22D3, TMEM258, ARRB2, HLA-C, RGS1, COX8A, PABPC1, RPS4X, SELENOK, CUTA, TGFBI, TALDO1, DDAH2, CAPZB, GYPB, PARK7, GSN, NDFIP1, PGD, SRSF5, COX4I1, TPI1, AZU1, RPL28, NCOR2, RPS3A, FBL, MYO5A, APOBEC3C, APRT, RPS19, S100P, SERPINB1, LYZ, STMN1, LSM7, AKR1C3, NME4, CD37, COX7B, TXNL1, PADI4, TUFM, UBB, LDHB

Column: 13045_2020_941_MOESM14_ESM.xlsx-N02-gene
Caption: BMMCs. We used Microwell-seq on three healthy donors and established the analysis pipeline (Fig. S**1**)  Additional file 14: Table S1. Marker genes of individual t-SNE map
Genes (645): HBM, COX6C, CCT4, ATP5F1A, ATP5PD, ARPC5, PSMA4, SPCS3, ATP5IF1, PCNA, HMGA1, SLC4A1, COMMD6, MT-ND1, MT-ND3, CLC, FKBP11, FKBP1A, DBI, MT-CO3, CD3D, DAD1, CD63, RPS11, RPL23A, TFDP1, CRISP3, MRPL51, RPS6, TPI1, CALM2, SDCBP, TXN, EIF3K, TPRKB, NHP2, LDHB, EEF1E1, RPL10A, H1-0, EMB, NPM1, SEC11C, UBL5, CTSG, SELENOS, TMEM14C, HMGB1, PHB1, RPL35, GHITM, FXYD5, CFL1, MT-ATP6, RPL3, CSTA, TMED9, RPS29, ATP5MF, ATP5ME, AK2, SELENOK, RPS26, RNASE3, HEMGN, H2AZ1, TRAPPC1, NDUFA1, POLR2I, EIF3E, P4HB, APOC1, SSR1, CAPG, FGL2, ANXA2, ATP5MJ, IFI6, NDUFB4, RPL37, ANXA3, LCN2, PPIB, RPS13, SNRPD2, RPL11, HSBP1, HINT1, YWHAB, PSMA3, CIAO2A, HMGN1, SEC62, IL2RG, MRPL21, TMA7, ANAPC11, BST2, RPS7, TAF9, AZU1, SNRPF, PRDX3, CD59, RPL36AL, PFDN5, DERL3, GSN, UBE2V2, MYL6, BSG, S100A4, COPS9, PSAP, NDUFA5, FCER1G, MRPL18, PTMA, VCAN, MT-ND2, PSMA7, RHOA, EEF1B2, HLA-DRB1, LAMTOR4, ILF2, POLR2K, ACTG1, OAT, B2M, HLA-DRA, VAMP8, TRMT112, SAP18, UBE2T, RPLP1, EIF5B, RPN2, RPL7, SNU13, CTSS, FKBP2, RPL34, HNRNPA3, ETFB, DYNLL1, PSMD7, BLOC1S1, HLA-A, HSP90AB1, UQCRQ, RPL5, BCCIP, MS4A3, RPL10, RPL27, PLBD1, OST4, SERPINB1, CD52, CA2, ANAPC16, SH3BGRL, TMSB10, RPS27A, UROS, NUCB2, HNRNPC, PLPP5, ENO1, PDIA6, SLPI, ATP5MC3, NDUFB6, MT-CYB, COX6A1, ARPC1B, IFT25, RPL23, DEFA3, MMP8, RPL12, MNDA, RPL18A, GYPC, XBP1, TYROBP, NDUFA2, ERH, RPS3A, ECH1, NDUFA13, MT-ND5, RAB31, REXO2, GIMAP7, SLIRP, CALM1, PCLAF, FOLR3, RPS25, EIF2S2, DNAJA1, HBB, UQCRH, S100A6, LSM5, CDKN3, EMP3, ANXA1, PRDX2, SEC61G, SRSF3, COX8A, PSMA5, LSM3, HSPB1, RPL36, RPS27, DPY30, CEACAM8, CNIH4, SRP9, CYCS, SMIM1, S100A12, LSM7, TMEM14B, PSMA2, SNRPB, NDUFB2, ITM2B, SVIP, SERPINA1, SF3B5, RPS23, PYGL, RPS18, HMGB2, MPC2, SERBP1, CCL4, CAMP, VIM, HSPD1, NAA38, MRPS18C, POLR2L, MGST3, CENPW, LGALS1, CST7, BLVRB, CWC15, CAPZB, DYNLT1, NDUFC1, RGL4, UBB, RPL36A, TXNDC17, SKP1, AK6, RFESD, MTDH, YBX1, APMAP, HNRNPU, CKLF, SNRPE, SNRPD3, MRPS33, HMBS, NDUFB3, CCNB1, GMFG, VRK1, RPS14, CD36, BNIP3L, RPS12, SPCS1, ATP5PF, RPL22L1, PLAC8, TSPO, TMEM176B, PRR13, UQCR11, MT-ND4, SNRPB2, ELOB, NKG7, SNRPD1, NUSAP1, PRTN3, CEACAM6, DRAP1, ZFP36L2, LAPTM5, S100A9, HSPE1, PPIA, ATP5PB, ATP5MC1, PKM, ALAS2, PSME1, RPL24, TMEM258, BTF3, PCBP1, RPS27L, COX7B, CD2, HSPA8, CAT, PAIP2, SRSF7, TNFSF10, TFRC, NMI, GSTO1, RPL15, MORF4L1, PSME2, BPI, MRPL33, ALOX5AP, RPSA, SSBP1, RPL32, RBX1, TXNL1, ARF4, RHAG, MRPS21, COX5A, RAB27A, CA1, RPL35A, RPL13, SH2D1A, RPS3, HBA2, PABPC1, GCA, RBM8A, NDUFB11, ATP6V1G1, MYL12A, ARL6IP1, RPL31, ITGB2, ISG20, RPS10, MPO, H2AZ2, MRPL57, RPS28, AIF1, RPL30, METAP2, HCST, GTF2A2, RPL38, CPVL, PSMB2, CDA, SLC25A37, TNFSF13B, MS4A6A, CALR, FCN1, DUT, CKS1B, DDX18, RPS15A, NDUFA3, TMBIM6, BANF1, NDUFB8, DAZAP2, SON, NUTF2, RPL22, ATP5MK, TENT5A, RPL27A, MRPL13, RPL18, S100A8, MRPL27, PA2G4, RPL39, WDR83OS, TNFRSF17, UQCRB, RETN, GZMB, CBX3, HBD, NAP1L1, HSP90B1, RPA3, VSTM1, FAU, LCP1, JCHAIN, SUMO1, FYB1, ELANE, RPL13A, HSPA5, STMN1, ATP5PO, RPS19, NPC2, S100A11, HP, COX7C, HNRNPF, UROD, ACTB, PYURF, GNG5, SPCS2, MICOS10, RPL28, SRSF10, CCL5, RNF181, PTTG1, DDX17, HLA-C, NDUFAB1, RPS8, HAT1, SEC61B, NDUFB9, NDUFA12, SRP14, LAMTOR5, IFITM2, HNRNPK, ATP5F1E, CYBA, UBE2D3, SSR4, VDAC3, GIMAP4, RPS24, NOP58, NDUFA8, SF3B6, RPS21, RPL7A, EEF2, S100P, LST1, SNX3, COX6B1, PLSCR1, GTF3C6, SUB1, RAD23A, RPLP0, SELL, PFN1, MACROH2A1, SLC25A5, PSMB3, PRDX4, MYL12B, EIF3M, NDUFC2, GSTP1, RAN, TMSB4X, IL32, ARG1, NDUFB1, POMP, MRPL20, RPS17, ERP29, SRGN, NOP10, TCP1, COX7A2, ATP5MG, PGLYRP1, RPLP2, TKT, UBE2L6, TMEM59, RPL37A, FPR1, PSMB7, RPL21, COXFA4, CACYBP, ACP1, RPL29, FOS, NDUFS5, COX17, BLVRA, HSP90AA1, SDHD, SAT1, EEF1D, OAZ1, ELOC, MGST1, UBA52, RACK1, DGUOK, GZMA, RPL14, AHSP, PSMB9, HNRNPA1, PSMB8, PRDX1, BOLA3, EIF1, SNRPG, NME1, OSTC, CASP1, EAF2, PDCD5, RANBP1, RPL41, CYSTM1, SUMO2, PRDX5, RPS9, LTA4H, RPS15, C1orf162, SSR3, TIMM8B, ABRACL, RPS4X, GNLY, HERPUD1, CD24, EEF1A1, SSB, MYDGF, ATP5MC2, GAPDH, TOMM7, PRSS57, RPL19, C11orf58, TCN1, MDH1, GYPA, MT2A, CLIC1, S100A10, MRPL22, IFI27, CST3, RTN3, MMP9, ISG15, RPL26, RPL8, PEBP1, VPS29, NDUFS6, SMC4, ATP8B4, HMGN3, PARK7, HBA1, MT-CO1, PADI4, FTH1, SNRPC, CD14, MSRB1, COTL1, UQCR10, RPS2, CARD16, CD164, RPL4, CD74, MT-CO2, NCOR2, TUBA1B, ARPC3, RPS5, RPL9, H3-3B, AKR1C3, CAP1, COX4I1, ATP5F1C, DEFA4, ANP32A, SRSF5, IFITM3, SYNGR1, SOD1, MZB1, CHCHD2, COX5B, CCT5, COX20, SRI, HLA-E, RPS16, TMEM123, RBIS, TUBB, RNASE2, LTF, PSMB1, HNRNPA2B1, CKS2, GRN, RPL6, RPS20, PTGES3, CYBB, LYZ, STMP1, FBXO7, ARPC2, FTL, SERF2, PSMA1, CCNI, NDUFA6, EXOSC8, SH3BGRL3, PSMB6, GYPB, NACA

Column: 13045_2020_941_MOESM14_ESM.xlsx-N03-Unnamed_0; 13045_2020_941_MOESM14_ESM.xlsx-N03-gene
Caption: BMMCs. We used Microwell-seq on three healthy donors and established the analysis pipeline (Fig. S**1**)  Additional file 14: Table S1. Marker genes of individual t-SNE map
Genes (367): MT-CO1, RPL7A, SLPI, VPS29, HBB, CFL1, ANAPC11, SRP14, S100A9, HLA-DRB1, SOD1, GYPC, RPLP2, PCLAF, TALDO1, GMFG, EEF2, FTH1, LCN2, RPL8, DEFA3, RPS15A, STMN1, GNLY, SEC61G, DDX5, CLC, RPL5, UQCRH, PADI4, SERPINB1, RPL4, TMEM258, DERL3, SSR2, RPL9, RPS14, TMSB4X, COX6A1, SUMO2, OLFM4, BPI, RPS23, HNRNPC, CKS2, HBM, SNRPG, HEMGN, HSP90B1, RPS25, MT-CO2, CSTA, COMMD3, RPL37A, RPL27, RPL10, SVIP, UBC, COXFA4, ATP6V0E1, LDHB, CCL5, CD59, STOM, S100A8, HSP90AA1, PGLYRP1, COX8A, RPS26, RPL32, LCP1, RPL3, RNASEH2C, S100A4, GYPB, CAPG, TMEM14B, EEF1B2, HLA-DRA, GCA, ANXA1, CST3, UQCR11, ARPC5, ATP5IF1, ITGB2, HSPA5, TFF3, NAP1L1, CLIC1, TUBB, NUCB2, ANXA3, HNRNPA1, RPL13, RPL7, HBA2, HP, RPS15, FCN1, RPS2, PPIB, PRTN3, ROMO1, SLC4A1, PSMB7, SPCS1, CTSG, ATP5PO, ATP5PD, MT-ATP6, ABRACL, H2AZ2, CALM2, FGFR3, GRN, B2M, RPL10A, RPS13, RFLNB, FOS, RNASE2, RPL24, BLOC1S1, RPL12, RPL14, HLA-E, RPL22, SPCS3, HERPUD1, MMP8, RPS17, RPL6, RPL34, NDUFB9, RAN, CAT, EEF1A1, TMBIM6, ANP32B, TFRC, RPL21, RPS3, COX7A2, CALM1, FKBP2, RACK1, EMB, SEC62, NKG7, RPL23, TCN1, PRDX2, AZU1, MZB1, RPS24, GSTP1, S100A12, HINT1, RPS19, ACTG1, RPLP1, PLAC8, RPS6, SLC25A37, PDIA6, HLA-B, MACROH2A1, CDA, OST4, SKP1, CEACAM6, RPS3A, RNASE3, GZMA, VAMP8, TRMT112, CD74, PRDX4, MT-ND4, VIM, XBP1, LST1, CAMP, RPLP0, RPL36A, ALAS2, BSG, RPS21, CRISP3, NACA, S100P, RGL4, UROD, NDUFB2, MPO, UBA52, COX4I1, DEFA4, RNF181, PFN1, DBI, ARL6IP1, NPM1, SNRPD1, COX7B, RPS28, LSM7, CTSS, HBA1, RPS27, PRSS57, RPL37, S100A10, AHSP, RPS10, ARPC3, CST7, RHCE, COX6C, MS4A3, PABPC1, LTF, SEC61B, ACTB, RPL41, ARPC1B, FTL, PTTG1, MMP9, LTA4H, RPL31, RAC2, HMGN1, MYL12A, COX6B1, RPL23A, RPL30, PSAP, LAPTM5, HMBS, AIF1, RPS5, CD36, RPS20, PLBD1, TSPO, LGALS1, SUB1, SOX4, ANP32A, RPL19, RPL28, P4HB, TMA7, RPL18A, S100A11, SELENOK, CA2, RPS12, CYBB, RPS4X, GLRX, SLIRP, H3-3B, RPL11, PRR13, SERF2, MS4A6A, RPL26, MYDGF, RPS11, IFITM2, CYBA, RPL35, HLA-C, ITM2C, RPL18, RHAG, IGLL1, HMGN2, UBB, UQCRQ, RPL15, RPS16, LYZ, CARD16, RTN3, SSR4, CEACAM8, TCL1A, RPL39, EMP3, ARPC2, MNDA, OAZ1, ELANE, HBD, ARHGDIB, TUBA1B, SEC11C, HMGB1, ANXA2, RBX1, TNFRSF17, ATP5MJ, HCST, SH3BGRL3, MGST3, BTF3, SRI, PTMA, ENO1, ALOX5AP, PPIA, CD52, TPT1, RPSA, VPREB3, RPL13A, RPS29, RPL36, ATP5MF, JCHAIN, RPS7, CAP1, NPC2, TMEM59, CD24, TYROBP, YWHAB, RPS8, SRGN, SNRPD2, FKBP11, GYPA, EIF1, MT-ND2, TMSB10, SPCS2, GNAS, CYSTM1, SELENOS, BLVRB, H2AZ1, RPS27A, MYL6, RPL29, HMGB2, MT-ND5, RHOA, CA1, UCP2, COX7C, S100A6, RPL27A, DAZAP2, POMP, RETN, RPL35A, RPL38, RPS18, PSMA7, RPS9, VPREB1, FCER1G, YBX1

Column: 13045_2020_941_MOESM14_ESM.xlsx-P-extra1-Unnamed_0; 13045_2020_941_MOESM14_ESM.xlsx-P-extra1-gene
Caption: BMMCs. We used Microwell-seq on three healthy donors and established the analysis pipeline (Fig. S**1**)  Additional file 14: Table S1. Marker genes of individual t-SNE map
Genes (100): CST3, ITGB2, AP2S1, DBI, NDUFB11, MS4A6A, TAGLN2, S100A9, LYZ, NME1, DUT, RETN, TSPO, STMN1, H2AZ1, LST1, ALOX5AP, CFD, HMGB2, MYL12A, MIF, ATP5MC3, SEC61G, RAN, SERPINB1, VIM, NAA38, ATP5MK, S100A6, TMSB4X, PTGDS, MRPS21, NPM1, PSME2, LAPTM5, CKS2, PTMA, S100A4, CD99, SNRPG, EIF1, RBX1, BANF1, H2AZ2, CTSD, NDUFA3, S100A11, TUBB, COX6A1, SNRPE, HLA-A, FXYD5, RPS26, S100A10, HMGB1, PRTN3, PET100, NDUFB1, FTL, TMSB10, COX8A, HSPE1, RNASE2, AZU1, PCLAF, ANAPC11, EMP3, SLIRP, ATP5MC2, RNASEH2C, ELANE, LDHB, CLEC11A, CTSG, TIMM8B, SLC25A5, COX7B, MT2A, TYROBP, S100A8, SNRPD2, HMGN2, PPIA, SRGN, ARPC1B, FCER1G, PSAP, CALM2, TPI1, ANXA1, CHCHD2, HLA-B, GRN, FTH1, SH3BGRL3, TUBA1B, ARPC3, UQCRQ, CLTA, CSTA

Column: 13045_2020_941_MOESM14_ESM.xlsx-P-extra2-Unnamed_0; 13045_2020_941_MOESM14_ESM.xlsx-P-extra2-gene
Caption: BMMCs. We used Microwell-seq on three healthy donors and established the analysis pipeline (Fig. S**1**)  Additional file 14: Table S1. Marker genes of individual t-SNE map
Genes (237): HBG2, ATP5MC1, RPS10, CLEC11A, SSR4, TUBA1B, CA1, PFDN5, IFITM3, RPS14, HLA-C, HBD, RPL18A, RPS13, CTSG, RPL23A, DEFA3, RPL34, SPCS1, RPL27, RPS23, NDUFB1, RPS17, RPL21, HLA-A, RPL36, COX4I1, JCHAIN, RPL4, RPL15, MT-CO3, MGST1, CD24, P4HB, HCST, SUB1, RPS25, IGLL5, NDUFB2, TPT1, OAZ1, PRDX4, UQCRB, COX8A, RPS15, TYROBP, RPL12, H2AZ1, TMSB10, SERPINB1, BPI, RPS11, DEFA4, UQCRQ, NPM1, RPL29, RPS4X, SNRPG, LYZ, RPS2, ANXA1, GSTP1, S100A11, ACTB, RPL13, RPS27A, PRTN3, GNAS, HBB, RPL9, RETN, NUCB2, HLA-B, CYBA, RPS29, PTTG1, MT-CYB, ATP5ME, PGLYRP1, TUBB, SNRPE, CFL1, TSPO, RPL19, RPLP1, MT-ND4, ATP5MG, AHSP, RPL14, PRDX2, NACA, S100A9, CD63, ATP5MC2, LAPTM5, MT-ATP8, SNRPD2, RPL8, RPL28, TMSB4X, MT-ND3, ELOB, CAMP, HBA2, RPS18, RPL36A, PABPC1, COX5B, SERF2, GYPC, BLVRB, RACK1, SLPI, NDUFS5, RPS8, ARPC2, MNDA, RPS27L, MT-ND2, RPL6, EEF1D, NME4, CFD, S100A8, S100A12, RPS12, S100A6, GAPDH, RPL13A, ALOX5AP, PLAC8, RPS5, MPO, LCN2, NDUFA3, RPS3A, UBB, RNASE2, NDUFB4, PFN1, TKT, MS4A3, EEF1A1, MYL6, VAMP8, MIF, SOD1, SH3BGRL3, PRDX5, ATP5IF1, TMEM258, RBX1, RPL32, RPS20, RPL27A, S100P, RPS3, SRGN, S100A4, RPS6, RPL7A, MT-CO1, EEF1B2, RPL30, RPL5, RPL38, MT-ATP6, SLIRP, RPL37A, RPS26, RPLP0, SEC11C, RPL37, CAT, COMMD6, ACTG1, ENO1, RPL7, FCN1, RPLP2, KRTCAP2, RPS27, RPL10, GMFG, HINT1, RPS9, RPL11, RPL10A, LTF, MYL12A, BTF3, LST1, RNASE3, WDR83OS, RPS24, HBA1, ELANE, UROD, RPS16, RPL23, NKG7, MT-ND4L, CEACAM8, RPS15A, RPL24, RPL18, FTH1, RPS19, ATP5MF, UQCR11, RPL39, MZB1, RPL22, ANXA3, CST7, RPL3, RPL26, HBM, AZU1, CSTA, RPS21, HBG1, FAU, RPS28, ARHGDIB, RPS7, MT-ND5, RPL31, RPL35A, DERL3, RPL41, GYPB, AIF1, ALAS2, COX7B, IFITM2, MGST3

Column: 13045_2020_941_MOESM14_ESM.xlsx-P04-Post-gene
Caption: BMMCs. We used Microwell-seq on three healthy donors and established the analysis pipeline (Fig. S**1**)  Additional file 14: Table S1. Marker genes of individual t-SNE map
Genes (608): MACROH2A1, HSP90AB1, GMFG, SEC61B, PSMA4, RPS9, CKAP4, MCEMP1, FCGR3A, HCLS1, NCF4, RPS19, RPL24, P4HB, RNASEH2B, RPS24, UBE2C, MMP8, PSMB7, NDUFA6, GZMA, AHSP, COX7B, CCL5, H3-3B, ELANE, HNRNPC, ZFP36L2, PCMT1, UBE2I, TUBB4B, S100A12, S100A4, MT-ND2, TCP1, PSMD6, RNASE3, SERF2, TOMM7, HLA-DRB1, IL2RG, GSTP1, GTF3A, FGFBP2, CIAO2A, FCER1A, NDUFC1, CCT8, CTSG, LYZ, SSBP1, VBP1, PSMA7, GPX1, NDUFB2, CTSC, YWHAZ, TMSB4X, NPM1, SUB1, CCT4, PLAC8, RPS16, AURKAIP1, CLIC1, RPS6, TMBIM6, HMGB1, ANP32A, NOP10, CPVL, RPS17, NDUFA1, CD47, FOS, SNRPE, ATP5IF1, MPO, CD36, CYSTM1, XRCC6, HLA-DMA, RPL7, SERPINA1, S100P, LST1, SIVA1, B2M, LDHB, CD99, RPL41, SPCS1, HLA-DQB1, GUK1, TIMM8B, HSPE1, TPT1, RPS15, PLBD1, PFN1, CST7, ANP32B, TRMT112, RPL35, HSP90AA1, SPARC, CACYBP, CCT5, COTL1, RPL38, CEACAM6, ALOX5AP, CLEC12A, TUBA1C, ATP5ME, CYC1, NUCLEOLIN, EIF2S2, IRF8, NKG7, CCT2, CCT3, CD53, HNRNPA3, TAGLN2, GYPC, LUC7L3, CORO1A, CD82, PSMB1, RPL36A, GIMAP7, TXN, HNRNPK, RPS20, FBL, RPL39, POLR2I, BPI, LTA4H, RRM2, RPL36, MYO1F, PPP1R18, RPL34, IL32, SYNGR1, MZB1, RPA3, CST3, RPL5, SPI1, RPS2, RPL8, SRSF7, BSG, RNASET2, CD3D, MNDA, PSME1, QPCT, MRPS18C, VAMP8, CFD, TFRC, YBX1, IDH2, SELL, CDA, S100A11, HSPA8, NUCB2, ANAPC11, LCN2, SUSD3, TESC, NME4, ATP5MC1, RPLP0, SLPI, DEFA4, PAPOLA, RPS7, SF3B5, SERBP1, ATP5MK, JTB, S100A9, RPS13, SOD2, CSF3R, COX5A, LCK, RPL22, MMP9, NUP214, ARPC5, GLRX, LSM3, RPS25, VDAC3, MGST1, RAN, SRSF5, RPL11, HBM, RPS14, SLIRP, CFL1, OST4, EIF5B, NCOR2, HMGB2, ATP5MC3, PYGL, IFITM2, NME1, UROD, CHCHD2, EEF1B2, CAMP, DECR1, RPS18, AK2, CLEC4E, HCST, DTYMK, BTG1, SOX4, CMTM2, MRPL57, MRPL20, PRDX6, EIF3E, GADD45GIP1, FTL, VSIR, NUCKS1, RPL31, SOD1, AKR1C3, FUS, CAP1, MTDH, KLF1, CSTA, NDUFB8, LSM7, UBE2L6, AZU1, MYOM2, SPINK2, SNRPC, RPL4, GYPB, RPL3, ISG15, HLA-DQA1, DEK, UBB, RPS8, RAC2, CITED2, RPL9, NDUFB11, RPL7A, TMEM14C, LTB, RNASE6, GPX4, RPS21, SNRPF, PARK7, RPL35A, NDUFC2, MORF4L1, NHP2, MS4A3, RPL14, NAP1L1, TKT, GIMAP4, RPS28, LSM4, MT-CO3, UROS, CYCS, GZMH, GNLY, TCN1, HSPD1, HNRNPA2B1, UQCRFS1, CD177, FDPS, TAF9, YWHAQ, H2AZ2, LTF, ACP1, LSP1, RPL10A, RPL23A, RPL27, RPS27A, S100A10, SSB, RGS19, HSPA1A, HINT1, RPL32, ELOC, KLRD1, HLA-E, RPL26, IFI6, GZMK, NDUFAF8, GYPA, SELENOF, ARG1, NDUFAF3, LMNA, RPL13, ARLN, RGL4, FCN1, TIMM13, ATP5F1C, TPGS2, COX7C, ACTR3, UQCRH, STOML2, RPS29, NOP58, NUDC, MT-ND5, RPS27, CA2, CSTB, HMGN1, CCNI, RNF130, PA2G4, CCT6A, RACK1, H2AZ1, PSMA3, IGFBP7, AP1S2, EID1, ACTB, CHI3L1, NDUFB4, GNAS, RNASEH2C, ATP5PB, RPL10, MPC2, SH3BGRL3, SRGN, RPL19, SRSF11, LY6E, CD14, PPDPF, VNN2, ILF2, TXN2, FPR1, DUT, HBB, RPS5, BTF3, SMC4, ANXA2, MGST3, TK1, DYNLL1, GHITM, SNRPD3, RPL18, PSMB8, SLC25A5, RANBP1, RPS10, RPL27A, IFITM3, TUBG1, RPS12, COX6A1, EIF5A, IRF7, RBM8A, RPLP1, PTTG1, SLC25A3, ISG20, PGD, PSMA5, TFDP1, ID2, MT-ND3, AIF1, ARRB2, TXNIP, JPT1, LCP1, TMEM14B, HOPX, CIRBP, ATG3, RAD23A, PTMA, TNFSF10, PRDX2, MRPS34, PADI4, RPS11, RNASE2, LSM5, ANXA1, PSAP, CAT, CALM2, SRSF3, TYMS, ALAS2, BOLA3, JCHAIN, PCLAF, NDUFS5, RPL37, TUBB, RBX1, CAPZB, UQCC2, MRPS15, CKS2, HLA-DPB1, DDX5, FTH1, RFESD, WSB1, SAP18, FCGR3B, MYL12A, COX6C, HNRNPA1, SAT1, VIM, SNRPB, PSMB6, SRSF2, TMA7, HMGA1, CD63, NDUFAB1, HLA-A, RPS26, CD24, DBI, PRDX1, APMAP, PTGES3, BLVRB, EEF1A1, RPS23, RPL22L1, SARAF, ATP5F1A, MRPL52, COXFA4, RBM3, MT-ATP6, S100A8, SRI, RPL37A, HBD, NDUFS8, RAB31, HLA-DPA1, RBBP7, SSR4, GNG5, SNRPD2, ANXA3, STMN1, HMBS, ITM2B, FGL2, TSPO, EIF3M, PGLYRP1, EMB, RGS2, HBA2, C5AR1, SNU13, ESD, PRELID1, NDUFB6, UQCRQ, SNRPD1, CSNK2B, SERPINB1, IFIT1, PHB2, MS4A6A, EVI2B, IFIT3, CLC, CD52, APEX1, SAMHD1, UCP2, PRTN3, BCL2A1, ATP5F1B, TRA2B, CD74, ARPC2, PPIB, NDUFB9, RPL13A, SUMO2, MSRB1, MCM7, PCNA, PFDN5, GSTO1, CARD16, DERL3, TYMP, CEACAM8, PEBP1, SNRPB2, SLC25A37, LIMD2, GPSM3, IFI27, TUBA1B, S100A6, MIMS2, SDCBP, PRDX3, HEBP1, METAP2, GCA, EIF3H, RTRAF, LGALS1, ROMO1, MT2A, HSPB1, RPL6, SON, POMP, DNAJC9, ATP5MC2, CTSS, GZMB, HSP90B1, HLA-C, RPL23, HBA1, RPS4X, HLA-DRA, PPIA, RTN3, CALM3, RPS3A, RPLP2, COX8A, TMSB10, ATP5PO, CA1, RPL12, SLC25A39, CLEC11A, SRSF1, HP, SNRPG, SRP14, RPL30, CALM1, HEMGN, RPS3, RBIS, HNRNPAB, REXO2, RPL15, RPSA, ENO1, DDX39A, ZYX, ERH, FBXO7, CTSW, FYB1, ADISSP, NDUFA12, KCNH2, XBP1, LITAF, PABPC1, CYBB

Column: 13045_2020_941_MOESM14_ESM.xlsx-P20-Post-Unnamed_0
Caption: BMMCs. We used Microwell-seq on three healthy donors and established the analysis pipeline (Fig. S**1**)  Additional file 14: Table S1. Marker genes of individual t-SNE map
Genes (67): PTTG1, STMN1, MYDGF, PCNA, PRDX2, HPGDS, S100A12, TUBA1B, RAN, CA1, TK1, S100P, TMEM176B, PGLYRP1, CFD, TMSB4X, HSPA8, CALM2, DEFA4, PKM, TSPO, CKS2, FCN1, H2AZ2, MS4A6A, TSPO2, TYMS, BLVRB, SNRPF, GYPB, UBE2C, COX8A, HSPE1, AHSP, SRSF7, CLEC11A, RNASE3, CKS1B, ARL6IP1, BLOC1S1, EAF2, P4HB, UROD, VDAC3, GCA, LTF, NUSAP1, LCN2, RETN, MS4A3, HMGB1, TUBB, CTSA, FOS, MGST3, FCER1G, IGLL1, MYL12A, NDUFB9, HNRNPA2B1, H2AZ1, PCLAF, NAA38, ALOX5AP, BSG, HBM, HLA-C

Column: 13045_2020_941_MOESM14_ESM.xlsx-P20-Post-gene
Caption: BMMCs. We used Microwell-seq on three healthy donors and established the analysis pipeline (Fig. S**1**)  Additional file 14: Table S1. Marker genes of individual t-SNE map
Genes (93): RNASE3, COX8A, P4HB, IGLL1, CKS2, TSPO, CSTA, NAA38, VDAC3, PKM, HLA-C, CFD, H2AZ2, MS4A6A, STMN1, S100A6, TMSB4X, PLAC8, SRSF7, HSPE1, RNASE2, GYPB, HBA1, MGST3, H2AZ1, PGLYRP1, RETN, TUBA1B, TK1, EAF2, ELANE, HNRNPA2B1, LYZ, NKG7, FCN1, ALOX5AP, SNRPF, DEFA3, SRGN, NUSAP1, MYDGF, S100P, CA1, PTTG1, GCA, LTF, HMGB2, S100A12, FTH1, CALM2, DEFA4, HSPA8, AZU1, CST7, LCN2, BSG, PRDX2, HBD, HCST, CTSA, HBA2, HMGB1, S100A11, HBM, CTSG, TMEM176B, CLEC11A, NDUFB9, AHSP, HPGDS, TUBB, PCNA, MYL12A, DUT, S100A8, UCP2, PRTN3, UBE2C, S100A9, PCLAF, ARL6IP1, HBB, TYMS, BLVRB, RAN, VIM, FOS, CAMP, FCER1G, UROD, BLOC1S1, MS4A3, CKS1B
